Paper: PMC11000026
Source: Rummagene, which extracts columns of genes from supplementary tables. Genes are given as human symbols even where the study used another organism, and not in the table's order.

Column: main.nxml-Table_1-Receptor
Genes (14): FSCN1, GPR132, GPR151, GPR160, GPR171, GPR183, GPR34, GPR37, GPR65, GPR83, GPR84, GPR85, OPN1SW, WLS
